Paper: PMC9296062
Gene lists read by software from the paper's tables and supplementary files (Rummagene). Names were converted to human gene symbols, whatever the organism studied; row order is not kept.

Column: fnins-16-878287.nxml--Gene_symbol
Caption: chromosomal location, best transcript, gene symbol, and their up- or downregulation are mentioned in **Table 2**  Top 10 (upregulated and downregulated) differentially expressed circRNAs ranked by fold changeEMBCAPN2VPS13CPTP4A2SCAF8RANBP9TBCELEPSTI1TMEM39BLRRC75A-AS1
Genes (9): CAPN2 EMB EPSTI1 PTP4A2 RANBP9 SCAF8 TBCEL TMEM39B VPS13C

Column: Table_1.XLSX-up_Test_vs_Control-Unnamed_14
Caption: Click here for additional data file
Genes (28): ATP5F1C B4GALT6 CAPN2 CARNMT1 CLEC2D CNTRL CPSF6 EMB EPSTI1 ETFA FNIP1 HP1BP3 ILKAP KMT2E MGA NFATC3 OMA1 PHKB PIP4K2A PTP4A2 RANBP9 RBM39 SCAF8 STK39 TBCEL USP3 VPS13C ZCCHC7

Column: Table_1.XLSX-down_Test_vs_Control-Unnamed_14
Caption: Click here for additional data file
Genes (10): ALDH3A2 ARHGAP5 CDK17 IL17RD LHFPL2 LYPLA1 NOX4 RER1 TMEM39B UNC13D

Column: Table_1.XLSX-up_T274_vs_Control-Unnamed_12
Caption: Click here for additional data file
Genes (780): A2ML1 ABCC2 ABCC4 ACAD10 ACIN1 ACTG2 ACTR1A ADAMTS19 ADAMTS7 ADAMTSL5 ADARB1 ADCY9 ADK ADPGK AFF2 AFF3 AFG2B AFG3L2 AFMID AIG1 AIMP1 AKR7A2 AKT3 ALDH8A1 ALG1L2 AMOTL1 ANAPC7 ANKAR ANKDD1A ANKHD1 ANKRD12 ANO5 ANO6 ANOS1 AP2B1 AP3B1 AP3M2 APAF1 APEH ARAP2 ARHGAP10 ARHGDIB ARHGEF12 ARHGEF28 ARHGEF4 ARID4B ARL6IP6 ARMC2 ARMC9 ARPC2 ASAP2 ASB3 ASPSCR1 ATAD1 ATAD2B ATAD5 ATG7 ATOX1 ATP13A1 ATP1B3 ATP2A2 ATP2A3 ATP6V0B ATP6V0D1 ATRNL1 ATXN10 AURKB AXL BAIAP2 BAZ1B BBS7 BBS9 BCAS3 BCAT1 BGN BLCAP BMPR2 BNC2 BNIP3L BOP1 BRIP1 BSCL2 BUD13 BZW2 C1orf122 C3orf52 C9orf85 CALR CAP1 CAPN2 CAPRIN1 CARM1 CBFA2T2 CBL CCNB1 CCT8 CCZ1B CD59 CDC14B CDC40 CDC42BPA CDC73 CEP112 CEP43 CEP97 CERS5 CERS6 CFAP54 CHAF1A CHCHD10 CHCHD2 CHIC1 CLEC17A CLIP1 CLIP2 CLK3 CLNS1A CMSS1 CNOT1 CNPY3 COG2 COG5 COG6 COL11A1 COL12A1 COL24A1 COL3A1 COL6A1 CORO2A COX5B CPNE1 CPT1A CREB3L1 CREB5 CRIM1 CRIP1 CRYZL1 CST3 CUL3 CYTH1 DCTN4 DCTN5 DCUN1D4 DDB1 DDX55 DENND2B DENND3 DENND4A DESI1 DHRSX DIAPH1 DLG1 DNAH8 DNAJC7 DNHD1 DNMT1 DNPH1 DONSON DPP8 DRC11 DROSHA DSTYK DTL DTNB DUS2 DUSP16 DYNLL1 EBF1 ECSIT EEF2 EFCAB11 EFEMP1 EFTUD2 EGFL7 EHD2 EHMT1 EIF1 EIF2S2 EIF2S3 EIF3A EIF3E EIF4G3 EIF6 ELF2 EMB EML5 ENOX1 ENOX2 EP300 EP400 EPHA2 EPHB6 EPS15 ERBB2 ERI3 ESYT2 ETF1 EXOC4 EYA3 FAIM FAM117B FAM120B FAM169A FARP1 FASN FAT3 FBLN1 FBXL13 FBXL4 FBXO24 FBXO33 FBXO7 FBXW9 FCSK FGD1 FGFR2 FHIP2A FHIP2B FHOD1 FKBP1A FLCN FMNL2 FNIP1 FOXN3 FRMD4A FRYL FSTL3 FUT8 G3BP1 G6PD GAB3 GABARAP GABRE GALNT17 GANC GARIN1A GATAD1 GATAD2A GBF1 GCN1 GLB1 GLE1 GNAI1 GOLM2 GPATCH3 GPR137B GPX2 GRB10 GRINA GRWD1 GSR GTF2I GYPC H2AC14 HAUS6 HDAC9 HEATR5B HERC4 HIP1 HIPK3 HMGA2 HMMR HNRNPH1 HSPA12A HSPB1 ICA1 ICA1L ICMT IFI16 IFT122 IFT172 IFT88 IGFBP4 IGFBP5 ILKAP INPP4B INSR INTS2 INVS IPO11 IRAG2 IRF4 IRX2 ITGB2 JAK1 KANK2 KATNAL1 KCNK2 KCTD16 KDM1A KDM2A KDM3B KDM4B KIAA1217 KIF13A KIF1B KIF2A KIFC1 KLHL21 KRT1 KRT14 KRT16 LAPTM4A LAPTM4B LAPTM5 LARP1B LARP4 LARP4B LCMT1 LCOR LDAH LDHB LDLR LETMD1 LIFR LIMK1 LIN54 LMNB2 LPP LRBA LRIG1 LRP11 LRP5 LRP6 LRRIQ1 LSM14A LYST MAF1 MAGEA3 MAN1B1 MAOA MAP3K13 MAP4K1 MAP4K2 MAPK10 MAPK6 MAPKAPK5 MARCHF1 MARCHF6 MARCKSL1 MARK4 MAST2 MAT2B MCM10 MDH1 ME1 ME2 MEA1 MED1 MED13 MED28 MET METAP2 MGA MGAT5 MGLL MICAL3 MINK1 MLF2 MLH3 MLLT11 MMADHC MORC3 MPHOSPH8 MPO MRPL38 MSI2 MSMB MT1E MTNAP1 MTPN MTRF1 MYL12A MYO10 MYO18A MYO1F MYO1G MYO9B MYRIP NAA15 NAV3 NBAS NBEA NCAPH NCKAP1 NCOA3 NDE1 NDUFA9 NDUFS1 NDUFS3 NECTIN3 NEK4 NEK7 NEMF NEO1 NEURL4 NFAT5 NFRKB NIBAN2 NLK NOX4 NPAS2 NPEPPS NPHP4 NPTN NRF1 NRG1 NRG2 NRIP1 NRIP3 NTM NTRK1 NUP107 NUP153 NUP155 NUP214 ODR4 OPTN ORC1 ORC2 OSBPL9 OTUD7A OXNAD1 P2RX4 PABPC4 PACS2 PALS1 PAN3 PARPBP PASK PATJ PATL1 PCBP2 PCDH7 PCDH9 PCNX1 PDE3A PDE4D PDE8A PDLIM1 PEX13 PGD PGGT1B PHACTR1 PHC2 PHEX PHRF1 PIEZO2 PIGB PIGN PIK3CB PIKFYVE PIP4K2A PIP5K1A PIR PITPNA PKD2 PKM PLA2G4A PLCD3 PLEK PLEKHA4 PLEKHG1 PLEKHG4B PLK1 PLOD1 PLTP PNPO POC1A POLR1A POMZP3 PPA2 PPP2CA PPP2R3B PPP2R5E PPP3CB PPP6R1 PPWD1 PRDM10 PRELID2 PREX2 PRKCA PRKCB PRKCSH PRKD1 PRKDC PRKG2 PRMT5 PROSER2 PRPF6 PRR12 PRRG1 PRSS57 PTDSS1 PTP4A2 PTPN13 PTPN14 PTPN2 PTPRG QTRT2 R3HDM1 RAB31 RAB34 RAD18 RAD54L2 RALGAPA2 RAPGEF1 RASSF3 RASSF8 RBBP8 RBCK1 RBM5 RBMS3 RBPMS2 RCL1 RDX REV1 RFWD3 RFX2 RFX3 RHOF RIN2 RNF10 RNF114 RNF121 RNF13 RNF138 RNF24 RNFT2 RNLS RPL23A RPL37A RPL39 RPL5 RPLP1 RPLP2 RPS14 RPS2 RPS20 RPS4X RPS6KB1 RPS8 RPTOR RRP12 RSL1D1 RTN1 RTN3 RUSC2 RUVBL2 RXRA S100PBP SAP130 SATB1 SATB2 SBF1 SCAF4 SCAF8 SCAMP4 SCARA3 SCRIB SCRN1 SEC23A SEC24A SEMA6A SEPTIN6 SERAC1 SERF2 SERINC1 SERINC2 SERPINE2 SETDB2 SETX SFI1 SH3PXD2A SHC2 SHKBP1 SHMT1 SHROOM2 SHROOM3 SIAE SIK3 SIPA1L1 SIRT3 SIRT6 SIRT7 SKA3 SLBP SLC19A2 SLC20A2 SLC25A16 SLC25A17 SLC25A24 SLC29A2 SLC35F2 SLC37A4 SLC38A10 SLC38A2 SLC38A6 SLC3A2 SLC43A1 SLC49A4 SLC4A4 SLF2 SMARCAL1 SMARCC1 SMIM19 SMIM8 SMURF2 SMYD5 SND1 SNRNP40 SNTB2 SNTG1 SNX14 SORT1 SOX15 SOX6 SPG7 SPIDR SPOCK1 SPPL3 SPRYD3 SS18L1 SSH2 SSU72 STAM STARD9 STIM1 STRN3 STX17 STXBP6 SUFU SUPT3H SYNC SYNGR2 SYTL5 TADA2A TAOK1 TAOK3 TASP1 TATDN3 TBC1D22A TBCK TCF25 TCTN2 TENM3 TFF1 TGFB1 TGFB1I1 THAP4 TIMM23B TIMP3 TINAGL1 TIPARP TM9SF2 TM9SF4 TMEM131L TMEM209 TMEM245 TMEM38B TMEM59 TMEM94 TMF1 TMOD3 TMTC3 TNRC6B TNS3 TP53BP1 TPRA1 TPRN TPX2 TRAPPC11 TRAPPC4 TRAPPC9 TRIM24 TRIM69 TRIP4 TRIQK TRMT2B TRPC4AP TTC1 TTC19 TTC27 TTC7A TTC7B TTLL11 TUBA1C TUBA8 TUBB3 TUBB4B TWSG1 TYK2 TYMS UAP1 UBAC2 UBAP2 UBC UBE2O UBE2Z UBE4B UBQLN1 UBR1 UBR4 UCHL1 UFD1 UNC5D UQCC1 USP32 USP33 USP4 USP54 USP7 VAPA VAT1 VDAC3 VEGFC VIPR1 VIRMA VPS13C VPS13D VPS33A VPS35 VPS54 VPS72 VPS8 VRK2 VSIG10 VWA8 WASHC4 WBP2NL WDFY3 WDR1 WDR44 WIPF1 WIPF2 WIPI1 WWC2 XAB2 XPO1 XPO5 XXYLT1 YAP1 YEATS2 YWHAG ZBTB1 ZBTB35 ZBTB40 ZBTB8A ZC3H13 ZC3H18 ZC3H7B ZC3HAV1 ZCCHC14 ZCCHC7 ZDHHC17 ZFC3H1 ZFY ZFYVE28 ZMAT3 ZMYND8 ZNF12 ZNF169 ZNF217 ZNF236 ZNF250 ZNF3 ZNF385D ZNF470 ZNF512 ZNF524 ZNF544 ZNF550 ZNF608 ZNF618 ZNF639 ZNF646 ZNF782 ZNFX1 ZW10 ZXDC

Column: Table_1.XLSX-down_T274_vs_Control-Unnamed_12
Caption: Click here for additional data file
Genes (607): AAK1 AASDH ABR ACAP2 ACOX1 ACTR1B ADA ADAMTS6 ADARB1 ADAT1 ADD3 AEBP2 AFF4 AGO2 AGPAT5 AGTPBP1 AHI1 AHNAK AHNAK2 AKIRIN1 AKNAD1 ALDH3A2 ANKLE2 ANKRD11 ANKRD27 ANXA6 AP3S1 APBB1IP APEX1 ARAP1 ARHGAP12 ARHGAP21 ARHGAP26 ARHGEF12 ARID4A ARPC2 ARPP21 ASAP1 ASAP2 ASH2L ASPH ASPHD1 ASXL1 ATP23 ATP5F1C ATXN7 AXIN1 BABAM1 BANP BAX BAZ1A BAZ1B BBX BCAR3 BCKDHA BFAR BICD2 BORCS8-MEF2B BPTF BRAF BRD4 BRF2 BUD23 C1orf54 C2CD2 CACNA2D1 CACTIN CAMLG CAPNS1 CAPZA1 CCDC9 CCM2 CCNF CCNYL1 CCSER2 CCZ1B CD164 CD99L2 CDC27 CDK14 CDK17 CDK19 CDYL CDYL2 CENPO CEP83 CFLAR CGAS CHD9 CHMP4A CLEC16A CLEC2D CLIP2 CNBP CNN2 CNOT6 CNOT6L CNPY3 CNST COG2 COL5A1 COP1 COQ2 CORO1C CORO2B CPNE8 CRAMP1 CREBBP CRKL CSF2RA CSGALNACT2 CSPP1 CTBP1 CTBP2 CTDP1 CTSV CUX1 CUX2 CYP20A1 DAP3 DCAF8 DCTN3 DDX17 DDX42 DDX55 DEF6 DENND1A DENND3 DENND4A DENND5A DGKD DHPS DHRS3 DHTKD1 DLG5 DMAC2 DNAJB12 DNAJB6 DNAJC11 DNAJC5 DOCK1 DOCK11 DOP1B DOT1L DUS2 DUSP22 DYNC2I1 DYRK1A EIF2S2 EIF4E3 EIF4ENIF1 ELF1 ELMOD3 ENGASE ERCC6 ERGIC3 ESCO1 ESYT2 ETS1 EXOC6B EXOSC1 EXOSC10 FABP6 FADS1 FADS2 FAM114A2 FAM120A FAM13B FAM171B FAM193B FAM53B FANCL FBXL13 FBXL18 FBXL20 FBXO7 FBXO9 FBXW4 FCHO2 FGGY FIP1L1 FKBP5 FKBP8 FNBP1 FNDC3B FNIP1 FNTA FRAS1 FRMPD3 FSTL1 FUT8 GAB3 GABRB3 GAPDH GFPT2 GGA3 GLG1 GLT1D1 GNAI2 GNAQ GNB1 GNL3 GOLPH3 GON4L GPX1 GRHL1 GRHPR GRK5 GSE1 GSK3B GSR GTF2IRD2 GUSB H1-2 H4C5 HABP4 HADHB HAGH HCLS1 HDAC4 HDAC5 HDAC6 HELQ HERC1 HERPUD2 HIVEP3 HNRNPA1L2 HNRNPA1L3 HNRNPC HOOK2 HOOK3 HP1BP3 HSPA4 HSPB6 HSPG2 HTT HYCC2 IFI30 IFNGR2 IKZF1 ILRUN IMMP1L INCENP INTS4 IPCEF1 ITGA3 ITGAL JCAD KDM1A KDM1B KDM4B KDM8 KIF15 KLHDC10 KLHL8 KMT2C KPNB1 KRABD5 KRT5 KRT7 KRT8 LIMK1 LIN52 LPP LRBA LRCH1 LRCH3 LRP6 LRR1 LSM14A LYN LYRM7 LZIC MACROH2A2 MANBA MAP2K4 MAP3K1 MAP3K15 MAP3K4 MAP3K5 MARK3 MARK4 MBNL1 MBOAT2 MCC MCCC1 MCM7 MCTP1 MCTP2 MDGA1 MDM4 MED13L METRNL METTL3 MFSD2A MGAT5 MIB1 MID2 MINDY3 MLLT6 MLYCD MRPS35 MT-ND5 MTCH2 MTMR3 MVB12B MYH9 MYL9 MYO1F MYO9A MYO9B NAA38 NADK2 NAIP NARS1 NCAPD3 NCOR2 NDUFA10 NDUFS8 NEK4 NFAM1 NFASC NFATC3 NFIC NHSL1 NOMO1 NOX4 NPAS2 NRDC NRIP1 NSD2 NUDC NUDT4 NUP42 NUP54 NUP98 OGG1 OSBPL2 OSBPL5 PABPC1 PAFAH1B2 PALD1 PAN3 PARN PARP4 PAX3 PCBP2 PCMT1 PCSK6 PDAP1 PDE3B PDPN PEX26 PFKFB4 PFKP PGPEP1 PHC3 PHF20 PHF7 PI4KB PICALM PINLYP PITPNB PLCG2 PLEKHA2 PLEKHM1 PLXNC1 POFUT3 POLR2A POLR3C POM121 POM121C PPFIA1 PPIA PPM1B PPP1R12A PPP2R3B PPP4R1 PPP4R3B PRDM2 PRELID2 PRKDC PROSER3 PRPF3 PRR5L PRRC2B PSEN1 PTER PTGES3 PTPN12 PTPN22 PTPRA PTPRF PUM1 PUM2 QTMAN RAB2A RAB5A RAB7A RAD23B RALBP1 RALY RAN RASGRP1 RBM23 RBM26 RELL1 RERE RGS12 RHBDD1 RHEB RHOT1 RICTOR RILPL1 RIPK1 RMDN3 RNF10 RNF19B RNF213 RNF216 RNF217 RNF4 RNPEP ROBO2 ROR2 RPL13 RPL17 RPL37A RPL5 RPLP0 RPS6 RPS9 RREB1 RRP12 RSRP1 RTEL1 SACK1D SALL4 SAMM50 SBNO2 SCHIP1 SCLT1 SCRIB SDF4 SDHAF2 SEC11A SEC22A SEC31A SELENOK SELL SEMA4B SEMA4G SERGEF SERPINB5 SETD2 SETD3 SHC3 SIPA1L1 SKA3 SLC15A4 SLC45A4 SLC9D1 SLTM SMAD7 SMAGP SMARCC1 SMARCC2 SMG1 SMG5 SMN1 SMO SNRPN SNTG2 SNX1 SNX29 SP100 SPECC1L SPG21 SPI1 SRBD1 SRSF4 SSH2 ST13 ST3GAL3 STAT5B STAU2 STK38 STK40 STX1A STX6 STXBP5 SUCLG2 SUMF1 SUMO2 SUPT5H SUSD1 SUZ12 SVEP1 SYMPK SYT15 TALDO1 TANGO6 TAOK3 TASP1 TBC1D1 TBC1D14 TBCD TBP TC2N TCERG1L TCOF1 TDRD3 TEP1 TERF2 TGOLN2 TIMMDC1 TLE4 TLK1 TLK2 TLR5 TMED2 TMED4 TMEM131L TMEM50A TMEM71 TNK2 TOM1L1 TOM1L2 TOX2 TPM4 TPST2 TPTE TRABD2A TRIM25 TRIM28 TRIM35 TRIM6 TRMT2B TSLIG1 TSLIG3A TSN TTC38 TTC39C TUBD1 TUBGCP5 TUT7 UBA1 UBA2 UBAP2 UBE2G1 UBE2H UBE2K UBE3A UBR5 UBXN7 UCK2 UGCG UIMC1 UNC13D URB1 USP10 USP25 UST UTP18 VAMP3 VAPB VMP1 VPS18 WASHC2C WDFY1 WDR20 WDR37 WIPF2 WWP2 WWTR1 XPO1 XRN2 YBX3 YLPM1 YPEL2 YY1AP1 ZC3HC1 ZFAND6 ZFP57 ZFR ZKSCAN1 ZMYND11 ZNF124 ZNF142 ZNF148 ZNF212 ZNF223 ZNF236 ZNF257 ZNF394 ZNF423 ZNF430 ZNF609 ZNF652 ZNF680 ZNF75A ZNF778 ZNF81 ZNF85 ZNF92 ZYG11B ZZEF1

Column: Table_1.XLSX-up_Test_vs_T274-Unnamed_12
Caption: Click here for additional data file
Genes (803): AAGAB ABCA13 ABCC1 ABHD2 ACAP2 ACOX1 ACTB ACTR1B ACTR3 ADA ADAM22 ADAT1 ADD3 ADK ADPGK AEBP2 AFF1 AFF4 AGFG1 AGGF1 AGO2 AGPAT5 AGTPBP1 AHI1 AHNAK AKAP10 AKIRIN1 AKNAD1 AMD1 ANKLE2 ANXA6 AP2M1 AP3S1 APBB1IP ARAP1 ARCN1 AREL1 ARFGEF2 ARHGAP12 ARHGAP26 ARHGEF12 ARID4A ARL13B ARL8B ARPC2 ARPC4 ASAP1 ASH2L ASPH ASXL1 ATF2 ATG7 ATP13A1 ATP23 ATP5F1C ATP6V0A1 ATP7A ATP8B4 ATPAF2 ATXN10 ATXN2 ATXN7 AXIN1 BABAM1 BANP BAZ1B BBX BCAR3 BCKDHA BICD2 BORCS8-MEF2B BPTF BRAF BRD4 BRF2 BUD23 C1orf50 C1orf54 C2CD2 CACNA2D1 CACTIN CAMLG CAPN2 CAPNS1 CAPRIN1 CAPZA1 CARF CARNMT1 CATSPERT CBL CCAR1 CCDC126 CCDC134 CCDC66 CCDC88C CCDC9 CCDC91 CCM2 CCNF CCNI CCNY CCNYL1 CCSER2 CCT3 CCZ1 CCZ1B CD226 CD99L2 CDC27 CDK14 CDK17 CDK19 CDK8 CDKAL1 CDYL CENPO CEP192 CEP350 CEP57L1 CEP83 CFL1 CFLAR CGAS CHD6 CHD9 CHEK2 CHMP4A CHMP5 CLASP1 CLASP2 CLEC16A CLEC2D CLIP2 CLPX CNBP CNN2 CNOT2 CNOT6 CNOT6L CNP CNST CNTRL COL5A1 COP1 COQ2 CORO1C CORO2B CPNE8 CRBN CREBBP CRKL CRLF3 CSF2RA CSGALNACT1 CTBP1 CTBP2 CTDP1 CTDSPL2 CTNNB1 CUX1 CWF19L2 DAP3 DCAF17 DCAF8 DCP2 DCTD DDI2 DDX17 DDX42 DDX55 DEF6 DEMA1 DENND1A DENND1B DENND3 DENND5A DGKD DHPS DHTKD1 DIAPH1 DLG5 DMAC2 DNAI4 DNAJB12 DNAJB6 DNAJC11 DNAJC16 DNAJC5 DNM2 DNMT1 DOCK11 DOCK5 DOP1B DOT1L DPP8 DRC4 DUS2 DYM DYRK1A EHMT1 EIF2S2 EIF4A2 EIF4B EIF4E3 EIF4ENIF1 ELF1 ELMOD3 ELP3 EMB EMILIN2 EPB41 EPSTI1 ERBIN ERCC6 ERCC6L2 ERGIC3 ERICH1 ESCO1 ESYT2 ETFA ETS1 EXOC6B EXOSC1 FABP6 FADS1 FADS2 FAM114A2 FAM120A FAM120B FAM13B FAM171B FAM193B FAM216A FAM53B FANCL FBL FBXL13 FBXL17 FBXL18 FBXL20 FBXO31 FBXO7 FBXO9 FBXW4 FCHO2 FGGY FIP1L1 FKBP5 FKBP8 FLNA FNBP1 FNDC3A FNDC3B FNIP1 FNTA FOXK2 FOXP1 FRAS1 FSTL1 FUNDC1 FUT8 FXR1 GAB3 GABPB1 GAPDH GAPVD1 GGA3 GID8 GIT2 GLCCI1 GLG1 GLT1D1 GNAI2 GNAQ GNB1 GNL3 GON4L GOSR1 GPATCH2L GRHL1 GRHPR GSE1 GSK3B GSR GTF2IRD2 GUSB H1-2 H4C5 HABP4 HADHB HAGH HAUS1 HCLS1 HDAC4 HDAC6 HDLBP HERC1 HERPUD2 HINFP HIVEP3 HLCS HNRNPA1L3 HNRNPC HOOK2 HOOK3 HP1BP3 HSPA4 HSPG2 HTT HUWE1 HYCC1 ICAM1 IFFO1 IFI30 IFNGR2 IKZF1 ILKAP ILRUN INCENP IPCEF1 IQGAP1 IRAK3 ITGAL ITGAX JUP KDM1A KDM1B KDM4B KDM8 KEAP1 KHDRBS1 KIAA1328 KIF15 KIF3B KLF6 KLHDC10 KLHL2 KLHL20 KLHL24 KLHL8 KMT2C KNOP1 KPNA1 KPNB1 KRT5 LCOR LIN52 LMBR1 LPGAT1 LRBA LRCH1 LRCH3 LRP6 LRR1 LRRFIP2 LSM14A LTBP1 LTBP3 LYN LYRM7 LYST LZIC MACROH2A2 MANBA MAP2K4 MAP3K1 MAP3K15 MAP3K2 MAP3K5 MAPKAPK3 MARK3 MARK4 MBNL1 MBOAT2 MCC MCCC1 MCM9 MCTP1 MCTP2 MCU MDGA1 MDM4 MED13L MEMO1 METRNL METTL3 MGAT5 MIB1 MID2 MINDY3 MITD1 MLLT6 MLYCD MRPS35 MT-ND5 MTMR1 MTMR3 MVB12B MYCBP2 MYH9 MYO1F MYO9A MYO9B N4BP2L2 NAB1 NAIP NAP1L1 NARS1 NBAS NCAPD3 NCOA1 NCOA2 NCOR2 NDUFA10 NEK4 NEK6 NFAM1 NFATC1 NFATC3 NFIC NLK NOMO1 NOX4 NPAT NR3C1 NRDC NRF1 NRIP1 NSD1 NSD2 NUDC NUDT4 NUP42 NUP54 NUP98 OAT OGDH OGG1 OMA1 OSBPL2 PAFAH1B2 PAN3 PAPOLA PAPSS1 PARN PARP4 PATL1 PAX3 PCBP2 PCED1B PCMT1 PCSK6 PDAP1 PDE3B PDE4D PDE5A PDIA4 PDK1 PDLIM5 PDPK1 PDPN PGPEP1 PHACTR4 PHC3 PHF21A PHF7 PHGDH PHIP PHKB PHYKPL PI4KB PIAS1 PICALM PIK3C3 PINLYP PIP4K2A PIP4P2 PITPNB PLCG2 PLEC PLEKHA2 PLEKHM1 PLEKHM3 PLPBP PLXNC1 PLXND1 PNISR POLE2 POLI POLR2A POLR3C POM121 POM121C POMT1 PPARGC1B PPFIA1 PPIA PPIL2 PPM1B PPP2R3B PPP4R1 PPP4R3B PPP6R3 PRDM2 PRDM5 PRKCB PROSER3 PRR5L PRRC2B PSEN1 PSME3IP1 PTEN PTGES3 PTK2 PTP4A2 PTPN12 PTPN22 PTPRA PTPRF PTTG1IP PUM1 PUM2 QRICH2 QTGAL QTMAN RAB11FIP1 RAB27A RAB2A RAB3IP RAB7A RABGAP1L RAD23B RALBP1 RALY RAN RANBP9 RASGRP1 RBBP4 RBM23 RBM26 RBM33 RBM39 RBM41 RELL1 REXO4 RHBDD1 RHEB RHOBTB3 RHOT1 RHPN2 RICTOR RILPL1 RIPK1 RIT1 RMC1 RMDN3 RNASEH2A RNF10 RNF13 RNF149 RNF19B RNF213 RNF216 RNF217 RNF38 RNPEP ROBO2 ROR2 RPE RPL13 RPL5 RPLP0 RPRD1B RPS6 RPS9 RREB1 RRP36 RSRC1 RSRP1 RSU1 RTEL1 RYR1 SACK1D SALL4 SAMD8 SANBR SATB1 SCLT1 SCRIB SDF4 SDHAF2 SEC11A SEC23B SEC31A SEC63 SELL SEMA4B SEMA4D SEMA4G SEPTIN6 SERGEF SETBP1 SETD2 SETD3 SHC3 SHOC2 SIPA1L1 SIRT5 SLAIN1 SLC15A4 SLC25A24 SLC25A43 SLC2A3 SLC35D2 SLC45A4 SLC9D1 SLMAP SLTM SMAD2 SMAD7 SMARCC1 SMARCC2 SMC1A SMG1 SMG5 SMN1 SMO SMURF2 SNRPN SNTG2 SNX1 SNX13 SNX14 SNX27 SNX29 SOD2 SOS2 SOX13 SP100 SP140L SPECC1 SPECC1L SPG21 SPI1 SPIDR SRBD1 SRCAP SRPK2 SRSF4 SS18 SSH2 ST13 STAU2 STK10 STK38 STK39 STK40 STT3B STX1A STX5 STX6 STXBP5 SUCLG2 SULT2B1 SUMF1 SUMO2 SUSD1 SUZ12 SVEP1 SYMPK TADA2A TAF12 TAF15 TAF4 TALDO1 TANGO6 TAOK3 TBC1D1 TBC1D14 TBCD TBCEL TC2N TCEANC TCERG1L TCOF1 TDRD3 TEP1 TERF2 TGFB1 TGOLN2 TIMMDC1 TLE4 TLK1 TLK2 TLR5 TMED2 TMEM131L TMEM138 TMEM181 TMEM220 TMEM245 TMEM50A TMEM63A TMEM71 TMEM87A TMPO TNK2 TNPO1 TNRC6A TOM1L2 TPM4 TPST1 TPST2 TPT1 TPTE TRA2B TRABD2A TRAPPC9 TRIM25 TRIM35 TRMT2B TRRAP TSLIG1 TSLIG3A TSN TTC39C TUBD1 TUBGCP3 TUBGCP5 TUT7 TYMS UBA1 UBAP2 UBE2G1 UBE2H UBE2K UBE2R2 UBE3A UBQLN1 UBR5 UBXN7 UGCG UGP2 UIMC1 UMAD1 UQCRC2 URB1 USP10 USP25 USP3 USP4 UST UTP18 UXS1 VAMP3 VAPB VMP1 VPS18 WASHC2C WDFY1 WDR20 WDR25 WDR37 WIPF2 WWC3 WWTR1 XPO1 XRN2 YEATS2 YLPM1 YPEL1 YPEL2 YY1AP1 ZCCHC7 ZDHHC20 ZEB1 ZFAND6 ZFP57 ZFR ZKSCAN1 ZMYND11 ZMYND8 ZNF124 ZNF148 ZNF212 ZNF223 ZNF236 ZNF257 ZNF292 ZNF394 ZNF423 ZNF430 ZNF609 ZNF652 ZNF66 ZNF680 ZNF75A ZNF778 ZNF81 ZNF85 ZNF92 ZYG11B ZZEF1

Column: Table_1.XLSX-down_Test_vs_T274-Unnamed_12
Caption: Click here for additional data file
Genes (980): A2ML1 AARS1 ABCC2 ABCC4 ABHD17B ACACA ACAD10 ACIN1 ACSS1 ACTG2 ACTR1A ACTR3C ACTR8 ADAMTS14 ADAMTS19 ADAMTS6 ADAMTS7 ADAMTSL5 ADCY2 ADCY9 ADGRA3 ADGRL2 ADPGK AFAP1 AFF3 AFMID AIG1 AKR7A2 ALDH8A1 ALG1 ALG1L2 AMFR AMOTL1 ANAPC7 ANKAR ANKDD1A ANKHD1 ANKRA2 ANO6 ANOS1 ANP32E AP1M2 AP2B1 AP3B1 AP3M2 AP4S1 ARAP2 ARB2A ARHGAP10 ARHGAP11B ARHGDIB ARHGEF12 ARHGEF28 ARHGEF4 ARL6IP6 ARMC8 ARMC9 ARPC2 ASAP2 ASB3 ASPSCR1 ATAD1 ATAD2B ATAD5 ATG7 ATOX1 ATP13A1 ATP2A2 ATP6V0B ATP6V0D1 ATP9A ATRIP ATRNL1 ATXN10 AURKB AXL B4GALT6 BABAM2 BAIAP2 BAZ1B BBS7 BCAT1 BCL7A BGN BIRC6 BLCAP BLTP2 BMPR2 BNC2 BNIP3L BOLA2 BOP1 BRIP1 BSCL2 BUD13 BZW2 C1orf122 C3orf52 C9orf85 CABLES1 CAD CAP1 CAPRIN1 CARM1 CARMIL1 CAST CASTOR2 CBFA2T2 CC2D1A CCDC50 CCL24 CCNB1 CCNC CCNF CCT8 CCZ1B CD52 CD59 CDC14B CDC40 CDC42BPA CDC73 CDCA7 CDHR3 CDKAL1 CDS1 CEP104 CEP112 CEP78 CEP95 CEP97 CERS5 CERS6 CFAP251 CFAP54 CHAF1A CHCHD2 CIT CLASP2 CLEC16A CLEC17A CLIP1 CLIP2 CLMP CLNS1A CMSS1 CNIH2 CNIH3 CNPY3 COG5 COG6 COL11A1 COL12A1 COL24A1 COL3A1 COL6A1 COPZ1 COPZ2 COQ8B CORO2A COX5B COX6C CPNE1 CPT1A CPT1C CREB3L1 CREB5 CRIM1 CRIP1 CRYZL1 CST3 CTIF CTNNBL1 CUL3 CYTH1 DCAF17 DCTN4 DCTN5 DCUN1D4 DDB1 DDX21 DDX55 DENND2B DENND3 DEPDC1B DESI1 DGKA DHDDS DHRS3 DHRSX DHX8 DIABLO DIAPH1 DIAPH3 DIP2B DLC1 DLG1 DNAH8 DNAJC3 DNHD1 DNMT1 DNMT3A DNPH1 DONSON DPP3 DRC11 DROSHA DSTYK DTL DTNB DUS2 DUSP16 DYNLL1 EBF1 ECSIT EEF1A1 EEF2 EFEMP1 EFR3A EFTUD2 EGFL7 EGLN3 EHD2 EHMT1 EIF2S2 EIF2S3 EIF3A EIF3E EIF4EBP1 EIF4G3 EIF6 ELF2 ELP2 EML5 ENAH ENOX1 ENOX2 EP300 EPHA2 EPHA7 EPHB6 EPS15 ERBB2 ERI3 ERP44 ESPL1 ESYT2 ETF1 EXOC4 EXOSC4 EYA3 EZH1 FAIM FAM120B FAM169A FAM53B FANCA FARP1 FARP2 FASN FBL FBLN1 FBXL13 FBXO24 FBXO33 FBXW9 FCSK FGD1 FGF14 FGFR2 FHIP1A FHIP1B FHIP2A FHIP2B FHOD1 FKBP1A FLCN FMNL2 FOXN3 FRMD4A FRYL FSTL3 FUT8 G3BP1 G6PD GAB3 GABARAP GABRE GALNT17 GANC GARIN1A GATAD1 GATAD2A GBF1 GCN1 GDPD5 GLB1 GLE1 GNAI1 GOLM2 GPATCH3 GPC1 GPR137B GPX2 GRAMD1B GRB10 GRINA GRWD1 GSAP GSR GTF2I H2AC14 H3-3B HAUS6 HBE1 HDAC3 HDAC5 HDAC9 HEATR5B HERC4 HIP1 HIPK1 HIPK3 HMGA2 HMMR HNRNPH1 HS3ST5 HSPA12A HSPB1 HTRA1 ICA1L ICMT IFI16 IFT122 IFT172 IFT88 IGF2BP2 IGFBP4 IGFBP5 ILF3 ILKAP INO80D INPP4B INSR INTS2 INTS4 INVS IP6K2 IPO11 IRF4 IRX2 ITGA5 ITGB2 ITPR3 JAK1 JAK2 KANK2 KAT6A KAT7 KATNAL1 KBTBD2 KCNK2 KCTD16 KCTD3 KDM1A KDM2A KDM3B KDM4B KIAA1217 KIF1B KIF26B KIF2A KIFC1 KLHL21 KLHL28 KLHL8 KRT1 KRT14 KRT16 LAMP1 LAMTOR1 LAPTM4B LARGE1 LARP1B LARP4 LARP4B LARP7 LCAT LCMT1 LCOR LDAH LDB1 LDHB LDLR LETMD1 LGALS1 LIFR LIMK1 LMF1 LMNB2 LPIN2 LPP LRBA LRCH2 LRIG1 LRP11 LRP5 LRP6 LRP8 LRPPRC LRRC49 LRRIQ1 LSM14A LYST MAGEA3 MAGI2 MALT1 MAN1B1 MAN2A1 MAOA MAP3K10 MAP3K13 MAP4K1 MAP4K2 MAPDA MAPK10 MAPK6 MARCHF1 MARCHF6 MARCKSL1 MARK4 MASP1 MAST2 MAT2B MCM8 ME1 ME2 MEA1 MED1 MED13 MED13L MED28 MEIS3 MET METAP2 METTL15 MFSD11 MGAT5 MGLL MICAL3 MINK1 MLF2 MLH3 MLLT11 MMADHC MPHOSPH8 MPO MROH1 MRPL38 MRPS24 MSI2 MSMB MT1E MTCH2 MTF2 MTHFD1L MTNAP1 MTREX MTRF1 MYCBP2 MYL12A MYO10 MYO18A MYO19 MYO1G MYO5A MYO9B NAA15 NAV3 NBAS NBEA NCAPH NCBP1 NCKAP1 NDE1 NDUFB10 NDUFS3 NDUFS4 NECTIN3 NEK4 NEK7 NEMF NEO1 NEURL4 NFAT5 NFATC1 NFRKB NIBAN2 NLK NMRAL1 NOX4 NPAS2 NPEPPS NPHP4 NPTN NR3C1 NRF1 NRG1 NRG2 NRIP1 NRIP3 NRROS NTRK1 NUP153 NUP155 NUP214 NUP98 OCA2 ODR4 OPTN ORC1 ORC2 OSBPL9 OTUD7A P2RX4 PABPC4 PACS2 PAK2 PAN3 PAPSS1 PARPBP PARVA PATL1 PBRM1 PCBP2 PCDH7 PCDH9 PCNX1 PCNX2 PDCD2L PDE3A PDE8A PDE9A PEX13 PFN1 PGD PGGT1B PHACTR1 PHC2 PHEX PHRF1 PI4KA PICALM PIEZO2 PIGB PIGN PIK3CB PIKFYVE PIP4K2A PIP5K1A PIP5K1C PIR PITPNA PKD2 PKM PLA2G4A PLCD3 PLCL2 PLEKHA4 PLEKHG1 PLEKHG4B PLK1 PLOD1 PLPP4 PLTP PLXNA1 PLXNB2 PNPLA3 PNPO PNRC1 POC1A POC1B POLA1 POLR1A POMZP3 POPDC1 PPA2 PPFIA2 PPIH PPP2CA PPP2R3B PPP2R5E PPP3CB PPP6R1 PPWD1 PRDM10 PRELID2 PREX2 PRKCA PRKCSH PRKD1 PRKDC PRKG2 PRMT5 PRPF6 PRR12 PRR16 PRRG1 PRSS57 PRXL2B PSEN1 PSMA3 PTCH1 PTDSS1 PTK7 PTP4A2 PTPN13 PTPN14 PTPRG PUDP QTRT2 R3HDM1 RAB31 RAB34 RACK1 RAD18 RAD54L2 RALGAPA2 RALGPS1 RAPGEF1 RARS2 RASSF3 RASSF8 RAVER2 RBBP8 RBCK1 RBL1 RBM5 RBMS3 RBPMS2 RCAN1 RCL1 RDX RELN REV1 RFWD3 RFX2 RFX3 RHOF RICTOR RIN2 RNF10 RNF111 RNF114 RNF121 RNF13 RNF168 RNFT2 RNGTT RNLS RPL18A RPL23A RPL29 RPL36 RPL37A RPL39 RPL5 RPLP1 RPLP2 RPN2 RPS14 RPS2 RPS20 RPS3A RPS4X RPS6 RPS6KB1 RPS8 RPTOR RRP12 RSL1D1 RUSC2 RUVBL2 RXFP1 RXRA S100A16 S100PBP SAP130 SATB2 SBF1 SCAF11 SCAF4 SCAF8 SCAMP4 SCARA3 SCRIB SCRN1 SDAD1 SEC23A SEC24A SEMA6A SEPTIN6 SERAC1 SERF2 SERINC1 SERINC2 SERINC5 SERPINE2 SETD2 SETD5 SETD7 SETDB2 SETX SFI1 SGPP2 SH2B2 SH3PXD2A SHC2 SHKBP1 SHMT1 SHOC1 SHROOM2 SHROOM3 SHROOM4 SIAE SIK3 SIRT3 SIRT6 SIRT7 SLBP SLC12A9 SLC13A3 SLC19A2 SLC20A2 SLC22A23 SLC25A16 SLC25A17 SLC25A24 SLC26A11 SLC29A2 SLC37A3 SLC37A4 SLC38A10 SLC38A11 SLC38A2 SLC38A6 SLC3A2 SLC44A1 SLC49A4 SLC4A4 SLF2 SMARCAL1 SMIM19 SMIM8 SMN1 SMO SMURF2 SMYD5 SNAP47 SNCAIP SND1 SNRNP40 SNRPD2 SNRPN SNTG1 SNUPN SNX14 SOAT1 SOBP SORT1 SOX15 SOX6 SPG7 SPIDR SPOCK1 SPPL3 SPRR1B SPRYD3 SS18L1 SSH2 SSU72 STAC STAM STARD3NL STARD9 STIM1 STRN3 STX17 STXBP3 SUFU SUGP2 SUPT3H SUPV3L1 SUSD1 SYK SYNC SYNGR2 SYNJ2 SYTL5 TADA2A TAF2 TANC2 TAOK1 TAOK3 TASOR2 TASP1 TATDN3 TBC1D22A TBC1D4 TCEA3 TCF25 TENM3 TFF1 TGFB1I1 TGFBR1 THEM4 TIMM23B TIMP1 TIMP3 TINAGL1 TIPARP TM7SF3 TM9SF2 TM9SF3 TM9SF4 TMC7 TMEFF1 TMEM131L TMEM209 TMEM225B TMEM245 TMEM38B TMEM39B TMEM59 TMEM63A TMEM67 TMEM91 TMEM94 TMF1 TMOD3 TNRC6B TNS2 TNS3 TOM1L2 TOP3B TOX TP53BP1 TPRA1 TPRN TPST1 TPX2 TRAK1 TRAPPC11 TRAPPC4 TRAPPC9 TRIM2 TRIM24 TRIM37 TRIM69 TRIM71 TRIP4 TRIQK TRMT2B TRPC4AP TRPV1 TSPAN12 TTC1 TTC19 TTC7A TTC7B TTLL11 TUBA1C TUBA8 TUBB3 TUBB4B TWSG1 TXNDC11 TYK2 TYMS UAP1 UBAC1 UBAP2 UBC UBE2E3 UBE2O UBE2Z UBE4B UBQLN1 UBR1 UCHL1 UFD1 UNC5D UQCC1 USP32 USP34 USP4 USP54 USP7 VAMP3 VAT1 VDAC3 VEGFC VIPR1 VIRMA VMP1 VPS13B VPS13D VPS33A VPS35L VPS54 VPS72 VPS8 VRK2 VSIG10 VWA8 WASHC4 WBP2NL WDFY3 WDR1 WDR37 WDR44 WDR83OS WIPF1 WIPF2 WIPI1 WWC2 WWOX XAB2 XPO1 XPO5 XXYLT1 XYLT1 YAP1 YEATS2 YIF1A YWHAG ZBTB1 ZBTB35 ZBTB40 ZBTB8A ZC3H13 ZC3H18 ZC3H7B ZC3HAV1 ZC3HC1 ZCCHC14 ZCCHC7 ZDHHC17 ZDHHC3 ZDHHC4 ZFC3H1 ZFHX3 ZFP62 ZFY ZFYVE28 ZMAT3 ZMIZ1 ZMYM4 ZMYND8 ZNF12 ZNF169 ZNF217 ZNF236 ZNF250 ZNF3 ZNF385D ZNF470 ZNF512 ZNF521 ZNF524 ZNF544 ZNF550 ZNF608 ZNF618 ZNF621 ZNF639 ZNF646 ZNFX1 ZW10 ZXDC
